Source: Rummagene, which extracts columns of genes from supplementary tables. Genes are given as human symbols even where the study used another organism, and not in the table's order.

Genes (11): CD9, ENTPD1, GNLY, GZMA, GZMB, ITGA1, ITGAE, ITGB1, LILRB1, PBX1, PRF1
Column: EJI-55-e70007.nxml-TABLE_1-Unnamed_0

Paper: PMC12258618
